Source: Rummagene, which extracts columns of genes from supplementary tables. Genes are given as human symbols even where the study used another organism, and not in the table's order.

Genes (12): KRT15, KRT16, KRT17, KRT23, KRT24, KRT25, KRT26, KRT27, KRT32, KRT34, KRT36, KRT37
Column: pone.0127197.s001.xlsx-S1_Table-Unnamed_1; pone.0127197.s002.xlsx-S2_Table-Unnamed_1
Caption: **S1 Table**  Sequence type.(XLSX)  Click here for additional data file

Genes (8): KRT23, KRT24, KRT25, KRT26, KRT27, KRT32, KRT36, KRT37
Column: pone.0127197.s006.xlsx-S6_Table-Unnamed_1
Caption: **S6 Table**  Strain-specific nonsynonymous nucleotide substitutions.(XLSX)  Click here for additional data file

Genes (9): KRT16, KRT17, KRT23, KRT24, KRT25, KRT27, KRT32, KRT36, KRT37
Column: pone.0127197.s003.xlsx-S3_Table-S3_Table_Distance_matrix
Caption: **S3 Table**  Distance matrix.(XLSX)  Click here for additional data file

Paper: PMC4433339
